Gene lists read by software from the paper's tables and supplementary files (Rummagene). Names were converted to human gene symbols, whatever the organism studied; row order is not kept.

Genes (28): TTC34, FDX2, MFAP2, TYK2, ZGLP1, HAPLN4, PEAK1, PGAP3, PSD4, FBRS, ERBB2, CCDC116, SUOX, COG6, INPP5B, UBE2L3, PPIP5K2, FBXL20, BLK, FADS2, PIP4K2C, IRF5, SNN, MAGI3, NAB1, RPS26, FADS1, PNMT
Column: ADVS-9999-e76930-s001.docx-6-Gene; ADVS-13-e76930-s001.docx-6-Gene

Genes (22): NUP42, LRRK2, LRRC37A2, STX1B, ZNF646, DGKQ, KAT8, STX4, ADORA2B, LRRC37A, NSF, KNTC1, DEPDC1B, CFAP119, TTC19, STK39, TMEM175, TMEM163, ARL17A, RAB29, FBRS, MMRN1
Column: ADVS-9999-e76930-s001.docx-7-Gene; ADVS-13-e76930-s001.docx-7-Gene

Genes (18): SGCA, ZNF646, STK39, STX4, NUP42, TMEM163, FDFT1, HIP1R, CD38, STX1B, GPNMB, LRRK2, DGKQ, SLC16A6, MAP4K4, HSD3B7, RAB29, DNASE1L3
Column: ADVS-9999-e76930-s001.docx-8-Ensembl_ID; ADVS-13-e76930-s001.docx-8-Ensembl_ID

Genes (115): SLC25A23, LAT, OS9, YJEFN3, TMEM258, TNFRSF14, GRIP1, PEAK1, PDE4A, ZGLP1, ZNF768, CD274, TTC34, C1orf116, CES3, ELMOD3, RNF40, GTF2I, PADI4, YDJC, TSFM, IRF5, MMEL1, COG6, PPP1R14B, TSSK6, SNRPE, ATP2A1, SYNGR1, PUS10, SUGP1, SLCO2A1, BOLA2, RAB5B, CD40, SLC25A41, NDUFB3, PHKG2, CDH16, ACSS3, ITPKA, ELL2, IKZF4, PTPN2, NUP88, BET1L, CHRNA10, GTF2IRD2, TIMCC, OTULIN, SNN, CES2, TNFSF11, TXNDC11, FCRL3, LIF, NDUFAF1, EIF3C, ZBTB22, IL6R, SLC12A5, SH2B1, TGOLN2, RIN3, EIF3CL, REL, SDCCAG8, C2orf42, SPATA31F1, ZPBP2, C1QTNF6, PRR14, LIN7A, RPL3, VPS37C, IL12A, PHF19, PYCR2, ART1, SUOX, AP1M2, GNG4, NPIPB12, RIC8A, UBE2L3, SLX1B, CFAP119, FADS2, FBRS, TDRD10, PIGR, BCL7C, PSMD13, RASGRP1, ORMDL3, RERE, CCDC116, SPNS1, CDK6, PDP2, IL1RN, CILP2, CASP8, CTLA4, ETV7, BLK, HAPLN4, GTF2IRD2B, TCP11L2, HSD3B7, YAF2, KDM7A, PSTPIP1, SYN2, SMAD3
Column: ADVS-9999-e76930-s001.docx-9-Ensembl_ID; ADVS-13-e76930-s001.docx-9-Ensembl_ID

Paper: PMC13440215
